Source: Rummagene, which extracts columns of genes from supplementary tables. Genes are given as human symbols even where the study used another organism, and not in the table's order.

Genes (1643): FCGR1A, PSMB10, HEY2, COX7A2, CDCA2, DACH1, RDH16, MPPED2, CEP15, MICB, SEMA3E, NAGA, FOXP2, HLA-DQB1, AIDA, WT1, TMPO, NBN, SPTBN4, RFX3, UBA2, EFR3B, ALOX15, KCTD12, GBP4, SLC68A1, THSD4, LRRFIP1, GRIK3, PTPN1, CTSS, CKMT1B, HSPA6, DEPDC1B, CCDC15, PLGRKT, SRPRA, INSIG1, POU6F2, CFB, RAB37, SERPING1, UBR7, PTP4A2, TTF2, ANKRD1, TMEM106A, SMPD3, HMMR, MCRIP1, HERC5, OSTC, TMC4, GATA4, CMIP, PEAK1, SUSD5, MX2, MSI1, GRAMD4, ATF5, LGALS9, PPAN-P2RY11, CREB3L4, KCNK5, DTL, STC2, PRKAR2B, AFMID, PXYLP1, A4GALT, CA14, HLA-B, SLC2A10, SSTR2, H2AX, PPFIBP2, CXCL11, DLGAP5, SERPINA6, CHSY3, TTC7B, PRKCE, NFATC2, DYNC1I1, CORO1C, TRIM34, KRT222, SLC39A11, IFT52, SPDL1, LCORL, LGALS3BP, NOTCH2, SUSD3, TMEM145, XRCC4, PTER, CTIF, RELL2, CHIC1, ROR2, NDST4, APOBEC3F, RNASEL, PCDHA3, KBTBD3, MKRN2OS, DUSP5, RALA, CCDC85A, VKORC1, PKP4, MAPT, MZB1, DUSP8, ARL4C, MANEA, SEC16B, PRICKLE2, TMTC3, ROBO2, VAV1, PTPMT1, MACF1, COL10A1, RFX2, ARG2, CXCR4, FAM81A, PPP2R5B, PSMB9, STMN3, ACTA2, LONRF1, HIC1, CYRIA, PRLR, RNF4, TMCO1, WNT8B, EFCAB12, PHLPP2, VDAC2, NMT2, ZNF333, LCN2, ENOX2, R3HDM2, ICAM3, SRSF4, CENPP, HAP1, OSTM1, CCDC9B, SLITRK6, TMEM45B, SACM1L, LDLRAD4, SERPINA1, ARPC5, KCTD6, OPN3, OAS3, ZP3, GTSE1, RNF168, FRK, CDKN1A, FAM167A, RASL11B, ZNF778, ADGRE1, MAT1A, ENTPD3, NUDT21, MYBL1, RNF144B, ZDHHC11B, BATF2, PEPD, ABCA4, HACD3, FAT4, CKMT1A, ITGA3, CDK14, ADCY9, AS3MT, VTCN1, TAP1, MAPRE2, MCM6, RTN4RL1, STX8, STAT1, ZNF724, SLC2A13, BTN3A1, TIAM2, RBM24, SGMS2, MTHFD1L, ISG20, SERPINA3, IRS1, H3C10, E2F7, SOX9, CCDC80, RASGRP3, BICD2, PPP2R1B, TIAM1, TMPRSS11E, QTRT2, RALGPS2, CFAP54, CEP55, APOL1, GPR87, LMNB2, EBF4, GNAI1, LUZP1, RERG, STX1B, NOTCH4, EEFSEC, GASK1B, DNAI1, PTCHD1, SULF1, LRRC14B, FBXL20, IL22RA1, PYROXD2, ICAM5, CRLF3, EGF, CFAP57, MACROD1, MAPK8IP1, PARP14, MNT, CSF2RB, SLC50A1, LYST, FAM47E-STBD1, MARVELD1, FBXO17, TCHHL1, ORM1, PABIR3, CSKMT, SSH1, ELK3, ACSS1, MLLT11, CGA, ZNF492, DNAJC17, C1orf116, RALGPS1, RAB9A, PCYT1A, CD74, PARP10, FAM117A, ZNF765-ZNF761, LIN7A, RBM47, GBP3, EAF1, PCP4L1, RAB39A, TENT5C, ARHGEF37, SPTLC1, KCNJ8, AGXT2, MTFR2, TAGLN, SPTLC3, ERV3-1-ZNF117, MREG, SLC60A2, RFT1, LRIG1, CAMKMT, FAM222A, TNFSF10, LMCD1, IGSF5, UBE2S, INSR, ZNF704, ERBB4, TMPRSS9, RBMS1, IL1R1, XYLT1, TNFAIP3, CDK2AP1, ANK1, ACOT7, SLC16A13, LHFPL6, TRANK1, ISG15, STAU1, H2AC6, NHLRC4, NCKAP5, ECT2, SYNE3, CFH, RSPH1, CEP57L1, ATG4A, ARID2, DAPP1, NR5A2, NTF4, TGFB3, ALDH3B1, SERPINA10, CTDSP2, TFAP2B, KCNF1, HELZ2, SLITRK5, NAT16, CDC25C, HOOK1, PALM2AKAP2, ST3GAL3, IFI44, SLC25A39, PIK3IP1, SKAP1, SEPTIN9, ITPR1, LENG9, SERINC4, ANKRD13B, SCD5, TLR1, PERM1, RUNX1T1, LGALSL, RNF224, USP18, HS2ST1, PALM3, ADGRF4, IFI35, LPAR6, HMCN1, IFIT1, ALPK3, PIGL, GOLGA8O, CIT, DUSP4, EVL, PIGR, SP110, LIF, MEFV, PLEKHN1, C1R, PCDHA4, UBE2B, RTN4RL2, CTBP2, UBE2K, PLAU, STOX1, TLR3, PNMA8A, MMD, ODAD4, DNAJC18, SETD7, SLC25A41, RNF6, PDZK1IP1, LRRC31, SLC15A3, GAS2L3, TMTC2, CELSR1, CYP4X1, UBA7, TMEM143, IGF1R, PSD, PRKACA, TGM1, SRXN1, JAK3, GATAD2B, CHST8, CFAP300, FUT9, ACBD7, CCL2, OTUD6B, ERAP1, CDH19, DNAJC8, ITGA2, ANKRD34A, GOLGA7B, PARD3B, IKBIP, PLA2G4C, SIX1, CIP2A, FARP1, FAAP24, QPCT, NETO2, PLAAT4, STIMATE, NME9, AMIGO2, CASK, GBP2, COL7A1, SYTL2, GLUL, DCP2, H3-7, CXCL12, DLEU7, SYNPO, CCNB2, RORC, ANGPT1, OAS2, VPS33A, CDK8, DUSP1, CRK, KRT17, CRISP3, GOSR1, RTP4, UBE2Q1, TNFSF13B, CFAP206, VLDLR, IFI6, DNAJB5, WNT10B, MKI67, BLOC1S6, CALML4, NT5DC1, STAT5A, GLT8D2, HAX1, AKR1C3, DENND1B, MCC, SMIM5, PARP12, GDAP1, AMD1, CCDC88A, MDGA1, PPP1R3C, INPP5J, EFNB2, MLF1, HAL, SEMA6A, ST6GALNAC4, CKAP2L, PCED1B, ARHGAP11A, CXXC4, SFXN5, RTBDN, MYZAP, MOB1B, PALMD, CCDC88B, CEP120, TK2, KIF18A, CDK6, STING1, BORA, SH3D19, PCDHA10, ITPRIPL2, GPR146, ZNF385C, GSDME, PPARGC1A, KRT75, COXFA4L3, MBNL1, EGR3, RAB14, NME1-NME2, PDE8B, PDXP, IFIT5, KCND2, IRF7, PEMT, CHCHD6, CKAP4, CELSR3, SH3PXD2B, TRIL, ARPC1B, IKBKE, PFKFB3, LYPD6, LCP1, TAB3, NCAPG, ZBTB25, AGR2, VGLL1, SCYL3, TFF1, SLC35A5, TENM3, HR, HDX, TUBB2B, ZBTB4, PI15, GP6, FOXO4, CHI3L2, SLC22A31, PTPN9, KCNMB4, RFC3, CMTM6, TBC1D3G, SERPINH1, CNN2, EFEMP1, AMZ1, CERK, CENPE, FANCB, BUB1, PRR14, WNT11, KCNJ13, RSU1, RBM20, SMARCD1, OAS1, ZDHHC17, IQCN, NDP, TAOK1, MBD5, TFPI2, CYB561D1, KCNH7, SELENBP1, PIMREG, KRT83, SIK1, AFF3, ACTN2, NTN1, DISP2, PABIR2, CKS2, CENPI, SLC36A4, JPH1, LIPA, PDE6D, NUP210, SRP9, DLX4, MAN1C1, GRIP1, DOCK9, AIRIM, CHGB, MIS18A, FOS, PLK1, FOXN3, FAM156A, PROCR, NOX5, ATP10A, OSBP2, SEPTIN7, PHF19, OR11H7, PDE4B, ZNF219, P2RX5, DMD, RAD54L, TENM1, CACNG8, FOLH1, MATN3, IFITM1, IGFBP3, CXCL5, SRCIN1, PERP, COL4A6, TCIM, H2BC18, TNNI1, DNAH5, RUMY4, PBX4, TPX2, FAM13C, SLC41A3, SPAG17, AKAP6, STRC, PLCD4, ARHGAP19, SLBP, KNL1, DBF4, ANKIB1, KSR2, MUC15, LITAF, DTX4, SPATA17, CAPN8, ZSCAN31, SMIM15, C1RL, SMYD3, NUMB, PTPRZ1, RHCG, CA13, TVP23C-CDRT4, TM4SF18, TNRC6C, IFI44L, MAPK11, PITPNM2, SEC61B, PDE4A, PGAM5, CLPSL2, KCTD1, S100A8, PLPPR3, SUZ12, PLSCR1, LRRIQ4, SORL1, CBX5, H2AC13, TIMM8A, SMARCD3, IMMP1L, REST, LRRC20, SACK1A, PDHX, PLK2, CROT, SPRYD4, MS4A7, APBB2, KDELR3, APOL2, KIAA1958, FSIP2, MTMR11, IL32, FOXK2, ALDH3B2, DTX3L, EXOC3L1, RAB11FIP3, SLC1A1, ATP6V1B2, PDSS2, ANXA1, XPO7, VIM, GNPNAT1, FMO3, ANK2, CTF1, MSX2, MAPK15, SLPI, CEP78, ADAMTS15, ZNF587B, PGR, TBC1D3H, SOCS3, ZNF66, ARF3, HES7, XBP1, H2BC21, HLA-DOB, SLC18A2, TNFRSF14, UGT3A2, PGM2L1, DSCAML1, NSD2, FTL, HDGFL3, THBS1, SOSTDC1, ENC1, HMGB2, ADAMTS4, RSAD2, NALF1, NCALD, TRIM21, BUB1B, PLA2G4A, PML, DCUN1D4, LUM, GPR180, ENPP5, RTKN2, SIX2, HHEX, RUMY1, KIF18B, MIGA1, PRR11, LTBP1, MKX, ACTG2, NOL4L, CDCA8, GPR161, GNB1L, SLC16A6, IQCK, DSC1, GNMT, KRT16, IGFBP4, UTP3, KIF14, TMEM151A, ASB9, JAG2, VASH2, GBP1, POC1A, CCL20, C1QTNF2, RBMS2, PTBP3, CASP4, ARL13B, SGSM1, TLDC2, CRYAB, ZC3H10, ACBD4, SERINC5, ZDHHC20, TTC31, ANO3, MX1, PPP6R3, NUP43, CBFA2T2, NLRC5, DHRSX, APOL6, CCND2, STARD8, DISP1, XDH, KIF2C, PBX1, PAPSS2, MATCAP1, MYB, ECHDC1, DIRAS3, NAALADL2, H1-2, IL17RB, DEPDC1, ATP2B4, UBALD2, IVL, RBM11, PTK2, DPM2, SORBS1, CLDN1, NEMP2, MARCHF3, DUSP3, ALDH1A3, DST, GLRX, RNF2, CA11, PPP1R3F, CDK5R1, CXCL10, ROBO1, CASP10, CDH10, IFI27, TICRR, INSM1, PCDHB7, SPCS2, UHMK1, MMP24, JAZF1, ZNF609, SLC71A1, CAVIN1, SLC22A17, FAM241A, AP4S1, PCMTD1, ETFBKMT, ABCB6, GP2, FSTL3, H4C5, RFX5, TMEM121B, RNF157, ABCC2, RET, ABLIM3, SCFD2, CIMAP1B, C1QTNF6, ITPKA, LEF1, PDZK1, RUMY2, C1orf21, POMK, PTPRU, GPRASP1, H2AC25, TRAF5, CMSS1, MAGEA10, ID3, SNCB, RAC1, PBX3, AGAP1, RBPMS2, LARGE1, CMTM7, ISM1, UBQLN1, PHEX, PHGDH, SEMA3B, SPC25, BTN3A2, EGLN3, BAZ2B, MRTFB, CRIP3, ACTL10, IFIT2, RBIS, ITGB8, SH3TC2, MOB3B, CCPG1, ADAMTS1, LDLRAP1, L1CAM, H2AC7, HSH2D, SECISBP2, FBXO24, CYP1B1, THTPA, NGFR, THEMIS2, CCN2, SUMO3, AQP3, ERAP2, S100P, DGAT2, SYDE1, MACC1, H3C4, MAP3K3, CCNB1, BFSP2, ANXA2, C9orf152, ESYT2, ODAD3, KCNC1, TSNAX, IFI16, B4GALT6, FAT1, KIF23, KIF5A, PTBP1, GRIK1, PRKACB, ZNF331, ABCA1, CBFA2T3, KLF13, WASHC5, XXYLT1, SYN1, ARHGDIB, KIF4A, SFPQ, TACC3, ALDH6A1, SNX24, PARP9, SHANK2, DDO, YWHAZ, DCP1A, TSHZ1, FOXC1, CREM, KAT14, ARMC12, CASP1, TMEM33, CLEC7A, HLA-DRA, PRC1, KCTD17, FOXH1, SAMD9L, RIPPLY3, GHR, LMO3, PGLYRP4, NCF2, POC1B-GALNT4, RAB40B, BLNK, TMOD3, AKTIP, SYT1, EHD3, KLHDC7B, ETNK1, RAB11FIP4, TIPE3, IL17C, BTN2A2, NT5C2, VKORC1L1, SDC3, EPGN, STAT6, HNRNPH1, HMGN1, ANLN, TFCP2L1, RUNDC3A, FN3KRP, AUH, CDC20, LAMB2, CDV3, UQCC6, CD164, CENPL, NR4A3, POLI, APOL3, SMPDL3A, BRMS1L, KLHL2, CRYL1, PLA2G12A, STC1, EIF2AK2, ETV7, ABCC5, TGDS, CACNA2D1, EFNA5, RNF144A, USP2, ESCO2, ACER2, TAP2, ATPSCKMT, THSD7A, ELP4, FMO5, PCDHA11, CDK2, CACNB4, SAMD12, EZH2, RFC1, CFDP1, RUMY3, BIRC3, SSH2, SYNGR3, PTEN, NIBAN1, ROBO3, HOXC4, SUFU, FGD4, CCN1, TSPYL4, PTGS2, ARHGAP26, RAI14, NOS3, PRDX6, NTN4, CCL5, TGFB2, AKR1C1, SLC44A4, SLC25A45, PALM, TSPAN31, GPAT3, KCNK6, SCCPDH, UBE2V2, ARHGAP31, MPP2, MSRA, KCNH5, EIF4G3, SAA1, GPR39, OLFM1, TCF4, HAS3, NOSTRIN, DOCK1, RELB, SVBP, KIF5C, MCFD2, C9orf72, FLVCR2, ZYX, RNF43, IL18, BAGE, CCDC40, ARID3A, SEL1L3, MEIS2, GYG2, MAML3, ACKR2, GRPR, ADK, MMP13, ARMCX3, BMPER, SECTM1, FAF1, SH3PXD2A, ZNF750, GRAMD1C, CETN3, HIPK2, PHF11, STAT2, PPP4R4, RIN1, RPS6KA6, TSPAN1, MVB12B, CPOX, KIF21B, PPP1R13B, ADAMTSL3, TMEM270, TMPRSS3, CLTCL1, PBX2, NADK2, EEPD1, PCDH7, CA8, ZCCHC7, KATNBL1, HS3ST3B1, NIPAL4, USP14, PKD1L2, GRB10, CLCA2, ZBTB37, GFRA1, MATN2, FAM184B, FBXO36, NLGN1, RIN2, ZNF487, SLC24A3, HSD11B2, LEPR, COMMD8, PLAAT2, MRPL19, RDH10, AUTS2, STON1, MCF2, OLFML2A, ZHX2, FRAS1, NR2F6, PLAGL2, SRARP, ARHGAP24, FLRT1, FBXO5, ARMCX5, HLA-F, TENT5A, DDX60L, NRROS, KCNV1, RENBP, PRKAG2, SYP, SPX, NME4, ANGPTL1, HIPK1, RAD51D, CASTOR2, CARNMT1, DUSP15, VSIR, MYO15A, RHBDD1, FNDC3A, TLNRD1, TTC28, ANKRD29, PGAM1, TRAPPC9, ELAVL1, PUS10, RNF222, GABBR1, ANKRD52, SLC35F2, CHRD, CALM3, STEAP1, TRAM1L1, TAB2, ADARB1, NAT14, SLC22A4, HLA-DQA1, GALC, GLIPR1, POGLUT3, DDX60, CMTM8, FSBP, H2AC19, GJC1, PCDHB14, PSMB8, APOBR, APPL2, SLC47A1, INAFM2, SYBU, FLT3LG, ANKFN1, BTBD3, ARHGAP15, SLC6A16, KIRREL1, MPP7, SPRED1, INCENP, H1-3, TNFRSF1B, RAP2B, SAA4, TERF2IP, SERTAD4, MYO1D, EIF5A2, AHRR, LMLN, TGFB1, RNF125, MYCBPAP, PPIB, GMDS, CUL4B, SERHL2, CSF2RA, FRMPD3, SPAG5, HJURP, CHAC1, COBLL1, STX19, CLIP2, NXPH3, CORO6, SAMD9, NFKB2, GMPR, NDFIP2, EGFR, CHRNB2, ACP3, FHL2, MAD1L1, TCEA1, TMEM198, SLC27A1, BEST1, TBCEL, GPALPP1, VGF, CEP128, TMEM182, HYLS1, CEP295NL, PDP1, CENPA, PFN2, TRERF1, RORB, TM4SF1, NCAM2, DBF4B, EEF1AKMT4, NR4A1, ITGB6, SNTB2, CITED1, OVGP1, WLS, GPC6, API5, MAD2L1, RAD51B, TMC5, SACS, HSD17B6, TRIM16, MAP3K13, LIN52, OR8G5, NPAT, ADCY1, NET1, ASGR1, ACSL4, HLA-DMB, DOCK8, NSD3, VEGFC, LRP8, DENND1A, ADAMTSL5, PRODH, CHRM1, SLC7A8, NUSAP1, POLR1B, CARD6, UNC13A, CEBPD, ATP6V1A, BTN3A3, RND1, HES6, MUC20, VAV2, HSPB8, SMTNL1, IPO5, MRPS6, MBNL3, EFNB3, SIMC1, ONECUT2, METTL9, ADGRF1, CLCN4, CBLN2, MAMLD1, KIFC3, TLE6, PXDNL, S100A9, SF3B4, TYMP, DNM1, TOB1, MRPL13, OLR1, DDAH2, TMED7-TICAM2, HNRNPAB, KIF3B, DOCK10, AP1AR, PPP1R3E, CHRM3, ZNF804A, ARSA, DOK7, SESTD1, MTCL2, IL15RA, MEX3D, ANXA3, MAP2K1, ASF1B, CGNL1, DNAJC24, MPV17L2, THRB, XRCC2, CYFIP2, NABP1, SPTBN1, FHIT, MED30, PAIP2, RIGI, HLA-DPA1, GPNMB, GPC4, PIF1, GRIK4, NCMAP, PCNP, MCAM, CHSY1, CERS1, ODAM, KIF15, EFR3A, KMO, PRAME, CARD16, FSTL1, HS6ST3, MDGA2, GINS1, SAA2, RCAN1, GFOD1, GPR108, SNX10, DCAF7, CACNG4, OSGIN1, CRACD, SLC9A8, NCOA6, ELL2, DHX58, H2BC12, TNF, NDRG1, IFIT3, ZNF98, HLA-DRB1, PCBD2, NCOA7, HLA-DPB1, ERI2, TXLNB, CCNA2, VPS35L, PIK3C2G, CCL28, XAF1, GRAMD1B, ZFPM2, ARL6IP1, PITPNC1, TRIB1, NECTIN3, KCTD5, CPPED1, ADGRE2, AKR1C2, GIMAP2, GTF2IRD2, TRIM38, TRPS1, PMAIP1, FLRT3, TIMMDC1, TUFT1, OASL, CADM1, MAK, TMOD2, RAVER1, ZFHX4, ATXN7L1, LINGO4, GEM, TAF5, IFITM3, ZFTA, NLK, CLYBL, FREM2, BEX2, PAK6, HLA-C, PIP5K1C, THY1, KNDC1, KLF12, SUMO2, IRAK2, CENPF, CCDC34, CDKN2B, ADGRA3, SP100, SLC23A1, NHSL1, EPSTI1, FN3K, CLSTN2, FN1, AIFM2, DYNC1LI2, SACK1D, SAMHD1, ERBIN, SELENOT, RRAGD, H2AC18, C4orf46, PCDHGB5, NAT2, GNG4, DR1, POF1B, LDHB, PACSIN1, CIITA, TRIM22, CTDSP1, G2E3, GPR153, PPP1R18, LRRN3, TASOR2, FEZ2, ABCD1, DHX33, RND3, CCDC177, SFXN3, SERPINB1, ITGB2, GTF2IRD2B, DCLRE1B, ACACA, STK32A, ZC3H12A, UBE2L6, DTWD2, IRF9, CIMAP3, C11orf71, MGAT5, SRGN, MTUS1, CNEP1R1, AMN1, IQCH, P2RY6, BBOX1, ANKRD11, TTC23L, JUN, CNFN, CMTM4, KIF20A, PRKAR2A, SEPHS2, TOP2A, WASHC4, ZXDB, TRIM29, AMOTL2, PCCA, AIF1L, SLC9A1, STXBP5L, FTO, PLEKHB1, GDPD3, RAB5C, BATF, SMIM14, C12orf76, TBL1X, CD55, WWOX, ZBTB16, RNF145, KIF7, CYP27A1, NMI, RRN3, CTSE, LRRC40, PIK3C2A, IFIH1, PPP2R2C, KCNQ5, NINL, TMEM117, SLC5A12, CTU2, ADAP2, ANKRD39, MBOAT1, CHPT1, SHFL, TRIM6, MAPK8IP2, CSTPP1, MELK, GOLM2, ZC3H7A, ZBP1, DDAH1, BMPR2, KANK2, GGPS1, ZNF862, LHX6, DAPK2, PPP1R3B, RHOBTB1, MSRB3, ST8SIA6, LMO2, C2orf15, PGRMC2, TRIM5, MEIS3, SPRY1, LIPH, ATF1, RNF130, LAMP3, SLC2A3, HLA-A, UQCC1, FITM2, SNTB1, PBK, H4C8, SLC52A1, SENP8, TTPAL, SCO1, APH1B, GRHL3, NCAPD3, CERS4, FUT3, TGFBR3, CD34, NEB, PEX14, FGFR3, CEACAM19, KAZN, KRT80, CMPK2, TGFA, OAF, ESR1, IRF1, ERC1, CFAP20, SLC30A4, WTIP, PAWR, COL16A1, MEX3C, NKAIN1, LBP, TIPE1, FFAR2, IDH1
Column: mmc2.xlsx-T_SI_all_genes_01-Genes
Caption: greater than 2 and an false discovery rate (FDR) smaller than 0.01 (Figures 2E; **Table S6**)  Table S6. Genes regulated by HOTAIR-Nsi in T47D cells related to Figure 2E

Genes (488): MGAT5B, SACK1H, IGLON5, LOXL2, AKT3, SNX12, SCAMP5, MARCKS, PTPRH, APAF1, CLSTN3, RFPL4A, TINCR, PCSK2, GRIA2, RAB39A, ASTN2, CSF1, SYT5, GABRD, ARC, MMP1, RTL9, RNF213, RAI2, IMPDH1, TRIM71, CABP7, KCNC1, CCN2, HIP1, PDGFB, ARRDC3, IGFBP5, COL9A3, BTN3A1, MVP, H1-0, NTS, OR51E2, NOPCHAP1, DISP3, PYROXD1, RAB23, TIMP3, UGP2, FSTL4, OLFM1, UNC13A, TSPAN2, RIMS2, SPATA18, NID2, IRF6, SCRT1, DNAH17, HOXB5, CRAT, YWHAG, NBDY, ACSL6, MYOM2, TEX15, MACROD1, SNX3, ZNF543, COMMD3-BMI1, VGF, FZD2, DHTKD1, MAP3K15, SLC6A17, CRMP1, SEZ6L, LRRC3, MYLK, PGRMC1, GRHL3, CCNJ, COMMD6, PTPRS, PLCL1, UNC79, DRD2, TUBA1A, NXN, DCUN1D3, BEX1, HTRA1, NMNAT2, SYNCRIP, ASPHD1, ADAM11, PPP1R1A, PHLDA3, CHGA, RAB26, TMEM198, POU4F2, RGPD6, MPC1, PADI2, TLR3, SCAMP1, ANKRD9, SV2A, FOSL1, DHRS11, GJA1, PPP2R2C, RPL31, JKAMP, GLS2, CELF3, TCHH, NSG2, MACF1, BUD23, CHRDL1, ZBTB12, STON1, NFASC, MRC2, CEP15, SPACA6, GFPT2, C6orf120, HRH3, MPZL3, ATP8A1, MMP24, VSTM2L, LHX3, SEZ6, ACHE, CALB1, RPS10-NUDT3, PHF21B, MARCKSL1, SLC9A7, EIF5B, ASMTL, EMILIN2, CACNG7, DNAH12, BTG2, SCNN1D, TMTC3, SRD5A3, ID3, MYRF, HSF4, HERC5, PFN2, RNGTT, TMEM269, PFKP, SNX16, PTPN11, LRRC20, L1CAM, FDXR, CALCB, MXRA8, CREBRF, GDF11, FPGT-TNNI3K, MCAM, LSAMP, RND2, SH2D5, GPRC5C, PLPP6, CCNE1, ARL10, VAMP7, BLOC1S2, GASK1B, C5orf15, CSPG5, CCM2, PEX6, SLC16A6, GRM5, NDUFB2, C1QL4, NHLH2, EHD3, FBXL16, NR1D1, F2R, CRTAC1, SST, PEX5L, HOMEZ, ABCG2, GNAO1, BICC1, TCEA2, CYB5R4, MED10, ERV3-1, RELB, CPEB2, CENPQ, ANKS1B, ACTA2, DISC1, SHANK1, TMEFF1, HSPG2, CHRNB2, CPNE4, SNAP25, PAQR8, S100A6, PPP1R26, TUBB4A, STX1A, FNDC5, SV2C, IDH1, TMEM151B, DNAI3, NGEF, LRP8, CPLX1, LHPP, TSPAN11, PJA1, TMEM158, KATNAL2, MTCL3, GALNT12, JARID2, SYT4, OMA1, CELSR3, HMG20B, HMGA2, ZNF654, KLHL41, HSPA12A, FAHD1, S100A16, SNED1, LSM14A, H1-10, ZNF521, ATL1, RPS27L, PGBD5, APC2, SERINC5, TMTC4, SLC9D1, ZNF711, IMPA2, NUP210, CCDC136, FSTL5, DENND2C, SELENON, TGFA, SNRNP27, DNAH11, TPM2, ITGA6, GOLGA7B, TP53I3, INSC, GREM2, IDH2, TMEM145, HBA1, TMEM121B, SYP, DRAM1, BST2, CHD5, SPATC1L, ANK1, CELSR1, IDI1, PNMA1, RAB3C, RHOC, HBEGF, CDCA4, SPSB4, NID1, FBXL7, RHOT1, EGR2, SLC35G2, CPLX2, TGIF2-RAB5IF, PLA2G4C, HSPB8, MDM2, PRRG4, PLCG1, DISP2, KIF17, GPALPP1, WNT3A, SYT14, SQLE, IPO8, CGA, COL5A3, STOX1, GADD45A, GADD45B, RPS19, SLC24A2, MBOAT2, PCBP3, FBXW11, SCN8A, MAPK8IP2, TMEM123, NAA60, GPR156, RUNDC3A, ANKRD1, SLC3A2, NRSN1, PHYHIPL, GPR158, NPTN, C21orf58, PCK1, UXS1, CBLN1, BMP8B, ZNF79, SACK1B, SV2B, GJD3, IFT140, LDOC1, PSTPIP2, LRRC45, ATF3, LYPD6, TSC22D3, PPM1F, CEMIP, AEN, KCNB1, GDAP1, BICDL1, DPYSL2, PALM3, SRRM3, DLL1, MAPK11, COL12A1, STX3, PPP1R15A, PCDHA11, TNFRSF10D, F11R, DDIT3, NPTX2, RASSF6, WWC3, PAX5, ZMAT3, NUDT3, SERTAD1, CPLX3, SLC8A2, CAMK2N2, ABCA2, CHGB, ZCCHC12, CCDC92B, HBA2, PALM, GNAZ, SRSF4, MTARC2, OGDH, TCEAL7, TRMT61A, DLGAP3, GRIK3, PDE2A, GRIP2, DDX25, FEZF2, NPIPB6, PARD6B, MLLT6, HSPE1-MOB4, CDH10, CHRM4, PCDHA10, PRKG2, BSN, TTLL1, SPTBN4, RHPN1, TNFRSF10B, NOTCH3, ACTL6B, SAT1, STAC2, ADM, TUB, ANXA6, STXBP5L, PAX7, CHORDC1, HSPA1L, SMPD3, SERPINF1, UPP1, SEZ6L2, CPNE2, DNER, CDC42BPG, GRM2, PRKAB1, EDA2R, PTPRK, PCYOX1L, KCNK10, NCAN, ETV5, CGREF1, FLG, YPEL1, TAC1, EID1, CANX, USP12, NOL9, PLK3, GABBR2, ADGRA2, GCNA, CHSY3, DUSP1, REEP6, UNC80, RASGEF1C, POLE3, PSD, ARHGAP19, KCNK3, DCAKD, PPFIA4, SYNPO, PABPC1L, STT3A, SNCB, KANTR, OTUD6B, POGLUT2, ASIC3, AKR1B10, SCN3B, RGL1, SCG3, EIPR1, FAM78B, NAB1, NLGN2, ATP2C1, AP3B2, NR6A1, SCG2, TIGAR, CARMIL2, ATP1A3, RNF157, FADS2, PTPRZ1, FAS, B4GALNT4, SYN1, SFI1, TRIM67, DHRS2, IQCB1
Column: mmc9.xlsx-Sheet1-Gene
Caption: by greater than 70%. Moreover, the expression of 545 genes were altered by HOTAIRsi (**Table S13**)  Table S13. Genes regulated by HOTAIR-Nsi in MCF-7-TNR cells related to Figure 2

Genes (820): FN3KRP, IL7R, EEFSEC, SLC20A2, PPP2R1B, AFG1L, CEACAM19, SLC27A1, POU3F3, SLC7A8, LRRIQ1, SERINC5, CCDC184, CSRNP3, SLC16A6, ARSJ, TNFAIP8L2-SCNM1, ARHGAP28, THSD4, DCHS1, GAP43, C3, APOL2, HMGN5, MYL9, GPAT3, CEBPD, RNASEL, OXTR, ADAM11, ASIC3, SLC39A11, GNG7, CLEC2D, LYPD6, ZBTB20, GRIN1, XDH, PLCE1, CLMP, ITPRIPL2, NOVA2, PIK3C2A, IFI6, CSF2RA, GNPNAT1, CCDC17, RGS5, MLKL, CFAP20, KAZN, PLAGL2, SFPQ, SERTAD4, IFIH1, CCL5, CEP57L1, SCN2A, NPAS4, MEX3C, ONECUT2, DOCK4, P2RY6, RBM43, CYFIP2, CRK, RAB20, ERAP1, TIMP3, H2BC21, IFITM3, CKMT1B, CMYA5, TUBA1A, ENTPD2, TRIM2, CXCL1, EREG, NKX3-1, SLC24A1, PARP12, HAPLN2, SSC5D, CT83, LIN52, MYO15B, GPR137C, FSIP2, CRYL1, NTRK1, NME1-NME2, SLC9A1, NIBAN1, IFT20, GLS2, NRXN2, C6orf141, CARMIL3, RNF6, LGALS3BP, BICC1, PGM2L1, ELK3, CALD1, IFT52, LONRF1, GSTP1, TMEM243, CKAP4, GOLGA7B, ODAD3, PRR4, SEZ6L, CDK8, ZNF724, TMEM117, TAPBP, SPRYD4, PARP9, CASP4, METTL27, DCP1A, BRME1, ARHGAP1, TSNAX, OPN3, NXPH2, PTPRD, RBMS3, PDLIM3, CEND1, TUBB4A, TMCC3, RASAL1, TMEM87B, PAQR5, MAP7, RRM2, SERPINB9, TTPAL, CA2, TENT5B, DTX3L, HPCAL4, CORO1C, PPFIA3, STK3, TPM1, KCNQ5, LCP1, RSPO2, HLA-DQB1, CYP2E1, CLSTN3, TMOD1, NMI, MACROD1, ATF6B, NKX2-1, ANXA2, PTEN, TSPAN31, MAP2, WASHC5, CCPG1, CETN3, MELK, CILP2, PROCR, SLITRK5, GABBR1, PRR16, INSR, CDH12, FARP1, OSTM1, SLC12A8, TBCEL, LASP1, WNT10B, ETNPPL, RTL8B, SPOCK1, EFCAB6, NHLH1, KDELR3, EFCAB11, CYP24A1, GPC2, COBLL1, DLGAP3, ZCCHC2, PLXNB1, IL1RAP, KRT7, ARL6IP1, ENOX2, RASGEF1C, C16orf95, NADK2, KCNQ3, PARP8, H4C8, DDAH1, TMEM145, CHN2, MAP2K6, PEX5L, PRR36, ERG, CAV2, KCNQ1, MARK1, GLRX, DNAI4, HOXA11, CCDC15, ADAM19, FLRT2, TAS2R43, AJAP1, SYCE2, MATCAP1, ZDHHC14, KLHL14, MARCKS, TGFA, STARD8, MINAR1, BTN3A1, EAF1, TMEM62, ROBO2, SCFD2, MRPS6, ELOVL4, KIFC2, GPRC5D, RRAGD, CALY, HLA-DMB, POGLUT3, KCNV1, KCNK10, ZDHHC11, MTUS1, GUCY1A2, ELL3, TMOD3, IL1R1, SMPD3, TMEM255A, MYOM1, CTDSP2, CACNG7, HINT3, CTSS, RHBDL1, SLC9A6, UBR7, SDHAF4, MRPL24, GPC3, CA13, AIRIM, SLC38A12, MMP25, LMTK3, DRP2, BEX2, KLHL2, LYPD6B, CDH4, A2M, LZTFL1, PMAIP1, STS, KIAA0408, RBM20, LRRC37A3, CXCL2, SYT1, SLIT3, NEK11, C2orf72, FEZ1, CDS1, SAMD12, F2RL2, COL26A1, TBC1D3C, XXYLT1, SEL1L3, STIMATE-MUSTN1, HOXB9, LHFPL2, NTF4, LAMA4, SLAIN1, NDFIP2, GABRA3, KNDC1, SLC45A1, TRANK1, VSX1, PTPMT1, CABCOCO1, PDCD4, TSPAN2, ANKRD34A, ZNF185, UBE2L6, ARHGEF40, CSTPP1, NTS, SDK1, GLT8D2, SETD7, GIPC3, ACSS2, EVL, BCL2, IL13RA2, LRP8, SEMA5A, TLR6, SLC22A17, IRAK2, TNIP1, LEPR, RAC1, TMEM25, CXCL6, TXK, CYP2S1, KRCC1, C1QTNF1, GAS2L3, PIEZO2, VDR, CENPP, GOSR1, MICU3, C3AR1, GCH1, PRKD1, MBD5, PCDHA4, UQCC6, JUNB, THBS4, KNL1, AUH, ECT2, KLRC2, ERAP2, HSD11B2, IMMP2L, TMED7-TICAM2, NR2E1, MLF1, SH3D19, LIN28B, PON3, PPIB, MYLK, FLG2, H2BC5, ANKRD6, DRC8, GNB1L, LIMS2, SEPHS2, SERPINE1, NR2F6, ACYP2, SPRED3, DSC3, HEXD, PTBP3, FAM216A, SPOPL, CBX5, GMDS, MICB, GLI3, GFOD1, TCAF1, PRKCB, VPS33A, PCBP3, UBE2V2, NCAM2, FOXN3, AKAP6, MAP3K13, DHX33, SGMS2, PCDHGB5, HES7, PALMD, NMNAT2, NAAA, AKTIP, HAP1, FAM81A, CCL2, CXCL16, CHST8, CKMT1A, MMP1, CALHM5, RAB14, SIAE, ADGRB2, ANXA3, CHRM3, PTPN1, ID4, METAP1D, PAWR, PFDN1, VSTM2L, ITGB3, SUZ12, MAP1A, EPHA4, CACNG4, SEPTIN6, DNAJC17, FAM20C, MRAS, SRP9, CEP120, SYNE3, TNIK, PLA2G12A, SEC14L6, MLLT11, ESYT2, TLR3, DDR1, NUTM2B, SH2D3C, C9orf72, TMEM106A, LYNX1, SYNE2, CKB, TAPBPL, CNN2, FBXL15, CCDC34, PSMB8, ELAPOR1, SPTBN5, DHRS2, KLF15, ICAM5, CTNNA2, ACSS1, CDH1, CDCA8, CAMKV, TNFRSF14, ZNF618, NPR1, CHAT, SLC22A4, MYLK2, FGGY, ANK2, ST3GAL3, EPGN, DDX60, CCDC28B, TENT5A, SEPTIN7, KCNB1, IRF2, FSTL1, NLGN1, VGF, RBIS, TVP23C-CDRT4, DTX4, LAMA1, EFHD2, TGFBR2, PDXP, SRSF4, SELENOT, DNAJC8, RNF4, TMEM151A, CRABP2, CAVIN1, TXNRD3, CRACD, RSKR, ATP9A, RAB5C, COL1A1, COLQ, ATP2B4, CXCL8, TUBA4A, RTN4RL2, CHPF, PTPN9, CPEB3, GLI1, SLC46A3, GHR, MYT1, NET1, NCOA6, THSD7A, CALM3, LHFPL6, CARNMT1, KIF3B, CREM, NES, CCL20, SYP, IFIT2, CHIC1, PARD3B, NME4, GPR3, HLA-C, SRPRA, MACROD2, MTURN, CPM, PARP14, RHCG, POLR1B, LHPP, PCDH9, CMTM6, WIPF1, MCFD2, SMIM1, GBP3, ASIC1, STX11, CILK1, KREMEN2, KCNF1, CPOX, NOTCH2, GMIP, SNX7, MAK, MSRB3, AP1AR, TMEM198, H1-3, RNF157, BAZ2B, ANKRD37, SLC2A3, ABCG2, STAC, DCAF4L1, ARPC5, OVGP1, RBMS1, FBXO36, CASK, ABCG1, RFT1, CGNL1, MAPK10, EEF1AKMT4, FAM117A, PDHX, CCDC3, PRKCQ, SESN3, MSANTD3-TMEFF1, PLBD1, DHRS11, ALOX12B, ADAMTS3, SLC41A3, GPR19, PCCA, NPIPA3, SLC35G2, MTCL3, SECTM1, MAPK11, DPM2, RAB37, PRKACB, ARMCX5, CFAP299, ZNF487, BNC1, ADARB1, NKAIN2, VDAC2, PLCH1, IFIT3, PLGRKT, CRLF3, SLC26A4, ERI2, ANKH, NGFR, NKAIN3, DNAAF11, CDK14, HGF, QPCT, ABCB6, H1-2, WDR19, DHRS1, ATF1, HOOK1, DDAH2, DISC1, TNFRSF1B, TPM4, TMLHE, DNAH5, SAMD9, C12orf76, CFDP1, GPC6, CDK2, ALPK3, CHGB, DNAJC6, EMID1, HAX1, PIANP, PCDH1, MVB12B, MIGA1, ZHX2, UNC5C, RGL3, TRIM9, CTH, SLIT2, AP2A1, HLA-B, CLEC2B, H2AC6, DNAL4, TTC7B, JDP2, RAB3C, KIF26B, ICAM4, IL6ST, OBSL1, PRLR, PDP1, SHISAL1, PAG1, MATN3, SYT17, AZIN1, FHIP1A, SRRM3, BTN3A3, TCIM, SERF1A, APPL2, FSBP, HLA-F, OSTC, AMOTL1, MATN2, TNFAIP3, SLC8A2, APH1B, CDH19, PFKFB3, ADGRE1, BRWD3, DISP1, EYA2, PPM1J, COL20A1, B3GNT3, MND1, PDE6D, DUSP2, ANGPT1, AMPD3, CERK, VSTM4, PLEKHM3, UBQLN1, IQCK, FKBP11, BCL6, TPGS2, CAV1, RELL2, KIF21B, H2AC19, DPYSL5, NT5DC1, NAP1L5, AGAP2, PRKCA, SAMD10, GPRC5A, CSGALNACT2, KIF5A, CBLN2, CBR3, BEX5, SLC2A14, NSD2, TACR1, TMOD2, DRC2, CCDC85A, CACNA2D1, SEC61A2, RORB, ANKRD13B, OAS1, SERPINI1, AMPH, EHD3, ALDH1A3, SPATA17, NKPD1, CLYBL, E2F7, EFCAB5, KATNBL1, AIFM3, TEX14, FBXL7, APOL6, TYMP, SLC16A13, GPR156, FLVCR2, GRHL3, UBE2Q1, DDX60L, FTO, DHRSX, SLC27A3, STMN3, MEIS3, SAMD14, BBOF1, NPHS1, RAB43, STOX1, ELAVL1, CGA, MAPK8IP2, ATF5, NR1D2, UPK1A, CH25H, PMFBP1, EIF5A2, SLC22A31, PALM2AKAP2, EME2, SMARCD1, KIF23, GSTM1, GIPR, SDK2, FAM241A, PTK2B, C5orf15, IGFBP2, CD38, ADGRA3, BTN3A2, SLC2A13, ARF3, UCHL1, GGCT, NEDD9, RHBDD1, SLC1A1, MYL12B, H2AC18, PLPP3, COX7A2, SLC16A14, CCDC146, HTR2B, IMMP1L, GUCY1A1, RAP1GDS1, ACBD7, TERF2IP, NLK, PBX3, RRN3, SH3BP4, ETNK1, SMYD3, TMEM108, ITGB8, SMIM14, FITM2, ZMYND10, CES4A, MGLL, CHAC1
Column: mmc3.xlsx-H_SI_all_genes_01-Genes
Caption: S6. Similarly, 904 genes were differentially expressed between HOTAIR-Nsi and CTLsi transfected H23 cells (**Table S7**)  Table S7. Genes regulated by HOTAIR-Nsi in H23 cells related to Figure 2

Paper: PMC10746524
